Paper: PMC9377669 (part 7 of 9)
Gene lists read by software from the paper's tables and supplementary files (Rummagene). Names were converted to human gene symbols, whatever the organism studied; row order is not kept.

Column: tx1c00392_si_003.xlsx-Overlap_PS-Unnamed_7; tx1c00392_si_003.xlsx-Overlap_Genes-Unnamed_7
Caption: tx1c00392_si_003.xlsx
Genes (136): PRSS35, FSD1L, PTPN14, HOXA1, ATP5F1C, EDAR, SLC12A1, ATRX, CDCA7, EED, CDX2, GLS, ASPM, DNAJC15, PBRM1, ZNF292, TBXT, DCLK1, ZNF503, SREK1, LPAR4, HOXA3, DUSP6, ARRDC4, NEDD9, KTN1, HOXA5, HYCC2, LRAT, ZNF107, ZNF345, ODF2L, MSX1, CKMT2, LIFR, ETV4, UBE2W, RBM41, EEA1, KIF20B, SLIT2, TSHZ1, SEMA3C, TAGLN, SHISA3, MPP1, MIXL1, G0S2, N4BP2, ST8SIA4, EGR1, VPS13A, SERPINB9, APC, HMGN5, ZDHHC21, AKAP9, SLITRK5, KIF14, AP1AR, ANXA1, FGF4, HOXB3, SNX5, WNT5B, RAB30, DMRT1, H1-4, VPS13C, TNFRSF19, HOXB8, BMP2, ARHGAP5, KLF11, VLDLR, TAF1D, CAPS2, TXNIP, C5orf24, DACH1, SGO2, ETV5, SMC5, FAM111B, NKD1, LEFTY1, DSEL, HOXB7, LPAR6, SOX3, IGFBP3, ARHGAP24, ZIC1, H2AC6, AGBL3, GOLGB1, DHX9, ZNF703, BRWD1, GABRB2, CEP152, FUT9, NEMF, ZNF480, FBXO22, BCLAF1, CDX1, TPR, HAS3, HHEX, LEF1, CCDC88A, H3C7, ANKRD12, FZD10, HINT3, HOXB1, FUBP1, DYNLT2, SLC39A8, PROX1, DKK1, CDH10, RAD52, CENPC, VWDE, LMO2, DHRS2, GAL, HOXD1, CENPE, ZNF430, DKK4, HUNK, SPRY4, ELAC1

Column: tx1c00392_si_003.xlsx-Overlap_PS-Unnamed_13; tx1c00392_si_003.xlsx-Overlap_Genes-Unnamed_13
Caption: tx1c00392_si_003.xlsx
Genes (274): TENM2, CTCFL, PNMA2, CDA, TOX, FGF4, PITX2, WASL, PLEKHH2, TOX2, WNT5A, TBX3, AQP4, FBLL1, G0S2, THAP6, JCAD, ALDH1L2, TAGLN, LTN1, TFRC, RBAK, CXCL14, ATF5, CYP1B1, THRB, OTX2, ACKR3, DPYSL3, TAP2, ETS2, VEGFA, RGMB, CCND1, TNFRSF11B, TWIST1, COL1A1, SLC1A4, IQCH, SUPT16H, KRT7, USP9X, COLEC12, THBS2, NES, SATB2, SMIM10L2A, TNFAIP6, DHX9, SOX2, PRR16, RTKN2, SMCHD1, TIPARP, GALNT3, CLCN5, OSBPL8, TEAD1, SOX9, MATCAP2, PDP1, DACH1, CUZD1, DLGAP1, DIO2, PER3, SOX11, MEIOC, NIBAN1, H1-3, PPFIA4, MAMDC2, TRIB3, FILIP1L, VGLL3, PRR15, DDIT3, TMTC3, EGR1, HPGD, ALPL, MYO10, U2SURP, BDP1, IWS1, TBC1D23, DOCK11, DUSP16, CFAP95, SLC12A1, VWDE, ADRA2A, NANOG, KDR, FILIP1, JMJD1C, FBN2, MATN3, SNX16, LARS1, MFAP3L, SOX3, LRRC17, DST, BNC2, CXCR4, CALB1, ADGRV1, THBS1, TPM4, SLC7A11, ZBED3, PCDH8, OLIG2, VLDLR, FEZ1, STYX, AASS, SECISBP2L, STC2, GDF3, CCDC169, LIX1, JUND, EDNRB, INHBE, GABRB2, ZBTB44, FGF21, LIN7A, CBX4, KCNG3, GDF15, EFNA5, AP1S3, GREB1L, KLHL34, TMEM268, SYT4, ZNF770, USP25, APELA, PLPP2, EVI5, HSPA5, GEN1, VAPB, ZNF678, RORA, LHFPL6, CH25H, ACTC1, DMXL1, HOXB1, OTUD4, ARK2C, SKIC3, CHAC1, GADD45G, TNNC1, ISL2, LRRC34, CCDC160, RET, LY75, NSUN7, VIL1, DHRS2, FAM162B, CCL26, STC1, HRK, H1-2, REL, SYN3, SERAC1, TLE4, CBLN1, FANCB, RASSF8, ARHGAP9, FGD4, DSC2, DPP10, CCN1, ZNF165, XIAP, ZNF93, UBE2QL1, DLX5, NHLH2, FRAS1, ACTA1, HES1, SLF1, CEBPB, FLT1, KIF1A, MKX, DDIT4, ZBTB24, KCTD16, TRDMT1, TMTC1, RGS16, AFF4, NTRK2, FOXD3, RABGAP1L, ZC3HAV1L, CTH, MPPED2, HS3ST3B1, OPRK1, FAM110C, MEGF10, SERPINB9, HEATR1, LEFTY1, LSM14B, H1-5, PAPLN, ALDH1A3, RBM24, ENPP2, ZMAT3, SH2D3C, PRRX1, CCDC186, GSAP, HERPUD1, CITED2, FAM162A, PDZD2, BDNF, DLX6, ZIC1, SHISA2, ANXA3, FAT4, TAF15, ABAT, C11orf96, PKM, PCSK9, CDC42EP5, SERPINB1, PHLDB2, CFAP96, TSC22D3, TFAP2A, MAF, UGP2, JUN, ARX, PLPP3, H1-4, PRR14L, KLF4, FZD5, PLAAT5, ZFP64, PLAGL1, CLMP, G3BP1, NIPBL, TAC1, ATF3, RGS5, CCN2, MYL9, ANOS1, ACTG2, TMEM158

Column: tx1c00392_si_003.xlsx-Overlap_PS-Unnamed_19; tx1c00392_si_003.xlsx-Overlap_Genes-Unnamed_19
Caption: tx1c00392_si_003.xlsx
Genes (676): EML1, SSBP1, DHX29, TAF13, HOXA3, PLXNC1, IGFBP5, NKTR, TCAF1, CDC27, G0S2, RHEB, SF3B1, FIGNL1, PITX2, SYN3, KCNK1, CLMP, MPPED2, TSHZ1, TXNRD2, ARGLU1, ZC3HAV1L, SLCO3A1, STC2, THRB, GSK3B, PROX1, ZFP64, GART, H2BC12L, TBC1D23, RBAK, OTUD4, CXCR4, VAPB, SMIM43, ZNF385D, VLDLR, FAM110C, SHISA3, CCDC110, NSUN7, VIL1, MFAP3L, DSC2, SUPT16H, FANCB, PSMA5, IL11, KNL1, LAYN, ZFR, ADGRB2, SLFN12, RARA, GADD45B, H1-5, FMNL2, PRR14L, NTRK2, CTH, NFE2L3, TOX, RBFOX3, AFDN, FGFBP3, SFPQ, HHEX, TTC14, STXBP6, RBM24, SLC1A4, RALGPS2, IFIT1, DLGAP1, SERPINB1, NME5, LYPD1, CLCN5, NUP98, INTS9, UQCC3, CBX4, RBM20, CXCR2, ZNF93, GOSR2, SENP7, ELAC1, AMIGO2, SOCS1, H1-3, ARK2C, MORF4L2, MIXL1, C9orf85, TUNAR, RAB33A, PIK3C2A, DKK1, DNAJC15, RAPGEF2, TPBG, PCDH19, MLF1, FASN, HOXA1, EFR3A, ZNF347, SLC4A7, KLF11, UTP18, CFAP95, SCARA3, IGFBPL1, FAM167A, CCN1, EGR3, GAL, SYNPO2, DDIT4, DPP10, FILIP1L, ETV4, GABRA5, PPFIBP1, MGARP, SKIC3, BCL6, EEF1A2, NIPBL, ESYT2, SELENOM, GDF15, HOXB3, BCOR, MKX, MEIS2, RNF43, CALB1, FGD6, H1-0, CDC42EP5, HES4, BHLHE40, DLX6, JMJD1C, H2BC11, ZMAT3, EDAR, FAM162A, E2F5, NMI, ZEB2, MOBP, RET, GPAM, NEFM, CDKN1C, CYP1B1, FAM114A1, CSGALNACT1, SYNPR, APLP2, LRRC3B, MSRB3, GADD45G, WIF1, SGCB, BCL2L11, PRKRA, MDM2, CST1, NPTX2, MATN3, PAK3, ASPM, RASSF6, ZNF770, UNC93A, ZNF483, SLFN13, H2AC6, RAC1, TNNC1, TPR, NRXN2, STOX1, SLC2A3, P2RY1, KIF21A, HSPB8, SSTR1, TAC1, L1TD1, ATP1B3, COL8A2, ADAMTS1, FRMD3, LHX4, DHX9, CXCL6, FDFT1, SECISBP2L, ADORA2B, G3BP1, DESI2, KRT7, PLAAT5, DLX5, H2BC5, NIBAN1, NCEH1, IDI1, TBX3, LAMP3, PRRC2C, THBS1, GABRB2, RGS3, FIBIN, SPON1, HCFC1R1, TFE3, ACTA1, H1-2, CTCFL, EVI5, HSPA5, RYR3, KCNG3, ZNF658, H1-4, LRAT, VWDE, DUSP10, NCKAP1, EED, TMTC3, DNAH9, SLC39A8, SNAP91, KLHL34, FST, H2BC12, PITPNC1, NFAT5, DAZL, PHLDA1, PANK2, UTRN, RIT2, ELF1, RPS11, ZIC1, DIPK2A, TNFAIP6, PPFIA4, ESCO1, PCDH10, TNC, IL23A, TRIB3, PLK2, SETD4, WDR17, ZNF703, APELA, CTTN, DTNA, AKIRIN2, FAM43A, CALCR, ATP5F1C, NAPEPLD, ZNF660, LPL, RARB, ID1, ATF7IP2, BDP1, SNX16, EGFL6, EPSTI1, GMPR, TIMP3, DEPP1, ARC, TAFA4, PLK4, CMKLR1, DHRS2, PLCL2, DDIT3, BDKRB2, TBXT, JCAD, KDELR3, TES, MED18, GSAP, MACC1, MBNL3, SPRY4, BCL2L1, TLR3, EML4, PIWIL2, ERVH48-1, RABGAP1L, DHRS7, AQP4, PCBP2, NHLH2, VMA21, TMEM158, CDH11, MEGF10, YWHAE, CBFA2T2, PCDH18, DKK4, HMGCS1, SUV39H2, BDNF, HOXB7, ETV5, KCNG1, DSEL, NQO1, TTYH1, TMPRSS11E, HEATR1, PRSS35, FUT9, STON2, TNFRSF11B, NFE2, UGP2, LYPLAL1, PALM3, IQGAP1, FLT1, XIAP, NUCKS1, CD48, TAGLN, NASP, RAB3B, EGR2, LSM14B, SENP6, SOX2, CKMT2, MOB1A, CLDN6, PAWR, ZNF503, SLC5A3, LAMTOR3, SHISA2, KCNJ10, YBX3, OLFML2B, SEMA3C, SLC30A1, DPYSL3, MX1, BNC2, DNAJC21, KDR, PRTG, TSGA10, RGS16, CTNND2, CELF4, OTX2, HYCC2, ATF3, RAB20, LEFTY1, ESCO2, WNT5A, ACTC1, ACADSB, LIN7A, VMP1, CXCL14, NETO2, GEN1, PLEKHA2, CTNNB1, MAFB, EOMES, WNK1, CDX1, JUND, DUSP16, GABBR2, GDF3, TMEFF2, NRP2, RSPO3, PNMA2, FILIP1, BMP2K, PDP2, H2AC17, WNT8A, APCDD1, GNAL, RIPOR2, CEL, NXPE3, HINT3, EGR1, SMCHD1, ST8SIA1, TRIM36, PLPP3, ARSL, IQCH, CEP97, CUZD1, TFAP2A, ZC3HAV1, TWIST1, FAM111B, NEDD9, DUSP4, USF3, CDA, GPCPD1, PHLDB2, AJUBA, LIX1, PATJ, KLF4, C18orf54, CAMTA1, ABAT, PRR15, SLC6A6, CDK6, PSME4, PRDM1, EDNRB, FBLL1, TOX3, INSIG1, THRAP3, MYL9, SNX25, DUSP6, BMPR2, C11orf96, TRMT13, MYRFL, COLEC12, MSMO1, MAP2, CBL, LMO2, GPR37, PHLDA2, ALDH3A2, ADAMTS18, SYNM, SETD2, MFF, ZFP36L1, REL, DYNLT2, ST6GAL2, HAS3, TNFSF9, ANXA1, MAMDC2, ZDBF2, OSBPL8, VSNL1, ADRA2A, SQLE, PDK1, BICD1, JUN, PLA2G3, THAP9, ANKRD37, CRYBG1, BBS1, UNC5B, MSX2, SOCS3, LZTS1, INHBE, TNFRSF12A, ATF5, MRPL57, IRX1, PDLIM3, PDP1, FOXO6, FANCM, HOXB8, RAB30, FGF4, SYNJ1, DNAJC3, WASL, DDX6, C5orf24, IL17RD, SYT6, HOXB1, NEBL, PCSK9, MCL1, FOXA2, HOXA5, CCDC186, SOX9, CCDC169, ZNF451, H2AC25, TENM2, FAR2, FOXD1, ZNF480, COL1A1, USP1, ARHGAP9, RPL37A, SLC12A1, LRRC2, LMO7, IGFBP4, POLR3G, DLL1, ANXA3, CDH10, FZD10, RBM4B, FGF17, GOLGA8A, TMEM154, PCDH8, SERPINE2, QSER1, BOD1L1, TMEM150C, TMEM170B, TEAD1, FAM43B, DACH1, GUCY2C, UTF1, ING3, H3C7, RHOB, LIMCH1, UBE2QL1, TNFRSF19, FAT3, DACH2, LARS1, DDX17, NTF3, MICAL2, NUCB2, PLPP2, RAB3IP, ACKR3, MAGI3, PALLD, IFIT5, MAP1LC3C, CDKN1A, TXNIP, SATB2, KLF9, MMP16, DENR, TRIM22, HOXD1, SDF2L1, ARRDC4, PRR16, SMOC2, EFNA5, EPHB1, FOXL2, HPGD, CCN2, FBXO16, SAXO6, CFAP96, ERCC6L2, GCLM, SERPINB9, LRRC17, LY75, ME1, SLC2A1, ADM, RPS10, FOSL2, DCLK1, ZNF718, IWS1, ADGRG6, FBN2, RTKN2, PVALB, MAFF, NEXN, CH25H, THY1, GAP43, AFF4, STYX, COPS8, SH2D3C, DNAJB9, EIF5B, STC1, ARRB1, LTN1, AP1AR, ANAPC7, PAX3, LIPG, ARID1A, MSX1, AKR1C3, SAMD4A, PAPLN, FOXB1, PLPPR5, ITCH, SGCG, CFAP97, DMRT1, GPSM2, SOAT1, PNPLA4, TIPARP, MAZ, HSP90B1, TACR1, NDFIP2, FOLR1, NAA40, MYCT1, RPL38, PARM1, EMP3, FEZ1, ARL4C, CPSF6, TEAD3, IL20RB, LPP, LRRC34, GOLIM4, PRRX1, OLIG2, TMEM182, THBS2, CDK1, RYR2, CADPS, RORA, DIO2, PROK2

Column: tx1c00392_si_003.xlsx-Overlap_PS-Unnamed_25; tx1c00392_si_003.xlsx-Overlap_Genes-Unnamed_25
Caption: tx1c00392_si_003.xlsx
Genes (172): RBM4B, HOXB8, FAM111B, ZNF503, DMRT1, FGF17, SHISA3, ZC3HAV1, LRAT, LAMTOR3, ARRDC4, SKIC3, TSHZ1, USP1, CALCR, BMPR2, HAS3, EOMES, TBXT, NME5, PNMA2, OSBPL8, ATF7IP2, SLC39A8, CMKLR1, L1TD1, ST6GAL2, NAA40, NFE2, MAGI3, SECISBP2L, LTN1, ETV4, RSPO3, GPSM2, CTNNB1, DYNLT2, PRTG, PROX1, INTS9, MORF4L2, SGCB, ESYT2, MOB1A, GPAM, PRKRA, NAPEPLD, DHX29, H1-4, BCOR, SETD4, BBS1, CKMT2, EED, DDX17, SERPINB9, FGF4, USF3, PDK1, TRIB3, H3C7, HHEX, TACR1, ZNF703, CDX1, BDKRB2, MFF, PATJ, LMO7, TCAF1, ASPM, SMOC2, ERCC6L2, LZTS1, ETV5, TXNIP, ANAPC7, NIPBL, SOAT1, HOXA5, ATP5F1C, LEFTY1, PITX2, KDR, HINT3, NEDD9, HOXB3, TMEM154, TPR, H2AC6, DHX9, AMIGO2, TRIM36, ACADSB, REL, PRSS35, AFF4, ELAC1, TMTC3, ANXA1, G0S2, H2AC17, P2RY1, H1-2, DACH1, GABRB2, IL17RD, DDIT3, CD48, CDC27, NFE2L3, SUPT16H, FAM167A, DUSP6, C5orf24, SAXO6, ZNF480, STON2, CPSF6, PPFIBP1, EGR1, DIPK2A, GPR37, PSMA5, ARRB1, EDAR, VLDLR, ZNF718, SPRY4, ALDH3A2, GAL, IFIT5, PCDH10, NASP, HOXB1, DKK1, INHBE, HOXA3, DSEL, KNL1, ERVH48-1, MBNL3, DDIT4, AP1AR, ESCO1, WNT8A, WDR17, IGFBPL1, SUV39H2, FZD10, ESCO2, CDH10, HOXA1, OTX2, DSC2, PHLDB2, MIXL1, IFIT1, GMPR, APCDD1, VAPB, THRAP3, TNFRSF11B, SFPQ, DKK4, HOXB7, FOXA2, PRR14L, IL23A, HOXD1, G3BP1, DDX6

Column: tx1c00392_si_003.xlsx-Overlap_PS-Unnamed_31; tx1c00392_si_003.xlsx-Overlap_Genes-Unnamed_31
Caption: tx1c00392_si_003.xlsx
Genes (462): RAB3B, KIF21A, PLPP3, ADM, ACKR3, CSGALNACT1, FEZ1, C9orf85, EPSTI1, CLMP, MAMDC2, JUND, ADAMTS1, NRP2, RALGPS2, TSHZ1, CRYBG1, PITX2, FBXO16, BCL6, GABBR2, SEMA3C, NTRK2, PRR14L, SLCO3A1, PRRX1, CADPS, RTKN2, DACH2, CFAP97, PHLDA1, H2BC12, FGD6, MAP2, LIN7A, PALM3, ZNF483, LAYN, FAT3, STXBP6, CTCFL, PRR15, GADD45B, MAFB, UNC93A, NSUN7, APELA, ZNF93, SLC2A1, UBE2QL1, UTRN, STOX1, MSX2, H2BC5, TAC1, STYX, IL11, KLHL34, TNFRSF11B, SNX25, THAP9, SKIC3, EPHB1, TTC14, IWS1, SMCHD1, FAM43A, SOCS1, PARM1, LAMP3, KLF4, RAC1, PCDH8, TMEM170B, KDELR3, MDM2, PRDM1, TES, KCNK1, CDKN1A, EEF1A2, UGP2, SYNPO2, DTNA, DUSP16, PLEKHA2, H1-5, ZEB2, H2BC11, BHLHE40, RIPOR2, MX1, PLCL2, HMGCS1, ADGRB2, SLC2A3, HCFC1R1, CXCR4, LMO2, FILIP1L, JMJD1C, ARHGAP9, HOXA3, PDP1, STC1, VLDLR, FMNL2, DLGAP1, ARL4C, MGARP, BDP1, EMP3, TNNC1, ZFR, ESCO1, DLX6, GART, DIO2, SNAP91, FGF4, VSNL1, LHX4, ARK2C, POLR3G, NIBAN1, AFDN, INHBE, TRIM22, DLL1, TMEM150C, TTYH1, SLC4A7, NFE2, LTN1, SHISA2, COL1A1, TUNAR, SMIM43, NEFM, XIAP, NTF3, EGR1, PITPNC1, ST8SIA1, CCN1, GABRA5, UNC5B, ADORA2B, NRXN2, WIF1, IGFBP5, PLPP2, CCDC186, BICD1, TFE3, CLCN5, UQCC3, TNFRSF12A, RYR3, STC2, RAPGEF2, FDFT1, ZNF703, TEAD1, THBS1, REL, NPTX2, JCAD, CH25H, GNAL, CFAP96, PLPPR5, LPP, FAM111B, H1-4, NQO1, PHLDA2, PLK2, PCDH10, MATN3, CBX4, SNX16, CALB1, KLF9, RABGAP1L, RBFOX3, HOXA1, RBAK, TIPARP, SOX9, TEAD3, LARS1, DPYSL3, SOCS3, UTF1, ZNF385D, SLC6A6, SYT6, MYRFL, GOLIM4, RARA, BDNF, DUSP4, LPL, FANCM, TPR, HOXA5, LRRC2, FST, MKX, BNC2, TRIB3, DSC2, FAM110C, MEGF10, LRRC3B, SYNPR, EDNRB, HSPB8, TNFRSF19, NHLH2, ZNF770, ME1, ANKRD37, MAP1LC3C, SH2D3C, SERPINE2, IGFBP4, PRR16, TOX3, DNAJC15, HES4, MYCT1, ADRA2A, MACC1, SERPINB9, HSPA5, SSTR1, FBN2, SYNM, EVI5, PHLDB2, GADD45G, NEBL, COLEC12, RAB33A, CBFA2T2, ZNF480, TBC1D23, TMTC3, KRT7, UTP18, CDH11, CCDC169, C11orf96, CDKN1C, LIMCH1, PIK3C2A, AKR1C3, ADAMTS18, FAM162A, CTNND2, CAMTA1, NUCB2, G3BP1, FILIP1, SELENOM, CFAP95, CLDN6, FOXL2, INSIG1, ZMAT3, LY75, SYN3, ABAT, PALLD, SMOC2, SLC1A4, RORA, ARC, LRAT, MICAL2, FOXD1, GDF3, FOSL2, DEPP1, OSBPL8, GOLGA8A, H2AC6, OLFML2B, OTX2, TAF13, FANCB, SUPT16H, FRMD3, MOBP, DPP10, VWDE, MYL9, HOXB1, KCNJ10, SQLE, H1-2, LIPG, TMEM158, TNC, NFAT5, CTH, ZIC1, SPON1, RHOB, BCL2L1, RYR2, ARSL, TMPRSS11E, KDR, TBX3, PROK2, SERPINB1, QSER1, LYPD1, H2BC12L, H1-0, E2F5, H2AC25, RBM24, PAPLN, THBS2, RASSF6, MPPED2, FASN, MSMO1, CELF4, MFAP3L, TAFA4, LRRC17, TNFSF9, KCNG3, TWIST1, GAP43, RARB, AJUBA, MAFF, CXCL6, DDX17, CCDC110, SLC12A1, FUT9, NIPBL, DAZL, LIX1, EGR2, TENM2, HEATR1, HINT3, TFAP2A, FLT1, NCEH1, HPGD, EFNA5, CXCR2, TAGLN, ATF5, PDLIM3, TIMP3, NEXN, CXCL14, PIWIL2, CDK6, PLA2G3, GEN1, SLC30A1, RIT2, VIL1, NKTR, OLIG2, ACTA1, MMP16, CDA, ANXA3, CUZD1, DLX5, GDF15, COPS8, ACTC1, MSRB3, H1-3, VMA21, DNAJC3, FOXO6, FBLL1, AQP4, RAB20, TXNRD2, LRRC34, RBM20, DNAJB9, SAMD4A, FIBIN, JUN, ZDBF2, ZNF503, SLFN12, FOLR1, PCSK9, PAK3, TSGA10, NMI, VMP1, CEL, SENP7, DDIT4, TOX, ZFP64, SCARA3, SOX2, GCLM, RGS16, NXPE3, SATB2, IL20RB, FAM114A1, EGR3, ZC3HAV1L, PAX3, PPFIBP1, MEIS2, EGFL6, C18orf54, PLAAT5, IQCH, DACH1, PCDH19, WNT5A, GSAP, AFF4, TNFAIP6, PCDH18, ADGRG6, CBL, RET, ATF3, THY1, OTUD4, CCN2, MORF4L2, MSX1, FAM43B, CDC42EP5, CTTN, PDP2, PROX1, SGCG, IRX1, COL8A2, CYP1B1, FGFBP3, IDI1, SETD2, PLXNC1, RGS3, THRB

Column: tx1c00392_si_003.xlsx-Teratogens_only_PS-Unnamed_1; tx1c00392_si_003.xlsx-Teratogens_only_Genes-Unnamed_1
Caption: tx1c00392_si_003.xlsx
Genes (1674): HEY1, PLXNC1, ZNF311, LRIG1, MYC, YAF2, TAF15, MAP2, MN1, FAT3, ST6GAL2, PCBP2, RPS15A, SACK1B, BIK, SPON1, RAB12, SYTL2, S1PR3, MAGI3, TMPRSS11E, FST, LMO3, RBL1, SHC3, CBS, LRMDA, CASP7, CELF4, MT1E, AP3B2, ID2, NEUROG2, FRZB, SKIDA1, TMF1, TTC39A, ACVR1B, DHCR24, RNF19B, FLT1, MYCN, CALHM6, GSE1, HOXB1, FGD6, MAFF, PSTPIP2, BAMBI, HHEX, SYNDIG1, ADGRG2, GPM6A, NEFH, PCSK5, ENC1, DAPK1, CCN3, CDC42EP4, TM9SF3, GNA13, CPT1A, RNF182, CADM2, GGA2, FRAT2, TK2, SYNGR1, TMEM74B, TXNIP, PHLDA1, PRSS8, RASSF4, HEG1, CFAP97, CDYL2, ANPEP, FSTL5, EPS8L2, NRK, CHST7, CPE, PLCH1, LBH, CDH1, NASP, WNT11, DDX6, CEBPD, UACA, IFT81, WNT5B, CLYBL, DYNC1I1, SLCO2A1, CLMP, NUP133, SFRP1, AKR1C3, IZUMO2, CLIC6, MAP1B, COL1A2, STYK1, TMEM132B, LDB2, DNAJB9, H1-1, NLGN1, CTHRC1, WIF1, SLCO3A1, POLH, CNKSR2, ECT2, BCL11A, PLK4, MOBP, SOAT1, FHDC1, APCDD1, AMIGO2, TMEM259, AFDN, RIPOR2, PTPN12, PLAG1, COL8A2, TERF1, FZD7, GREB1L, PTX3, LEF1, APOBEC3B, MECOM, NPY2R, ZSWIM5, PHF20L1, SMIM24, CNKSR3, WSB2, GSN, TRIM36, PIK3C2A, NR2C2, PLAC1, PLA2G7, TBC1D9, ATP6V1D, MFAP3L, GLUL, SUCLG2, LAMP3, FOXG1, TBL1X, NPNT, CAMTA1, RALGPS2, CCNA1, SERPINB1, TET2, TBX3, RSPO3, EHHADH, F12, PTN, CEP97, PBX1, SNAP91, ZMYND8, RETREG2, GPR83, NDNF, KLHL4, NCOA1, HES4, CER1, CCBE1, LHX4, QPCT, ADCYAP1R1, ALCAM, PRKCQ, INPP1, MYNN, ATP1A2, FNDC5, ERCC4, CXCL6, GLTP, HDC, GRPR, PRKCA, ESYT2, KLF5, ESRRG, ZSCAN10, SASH1, FABP7, ZDHHC21, MYRIP, AJUBA, TMEM117, FGFR2, ALS2, LINGO1, EFNA5, FOXL2, SLC2A1, TMEM54, PCDH18, SPECC1, PTGR3, CCN1, LINGO2, FGF2, ARHGAP26, PBX2, NDUFC1, SGPP1, SMIM14, MMP16, TNFRSF10C, PTK2, RAB37, INSM1, ANKRD12, FAM241A, TGIF2, L1CAM, HAS2, AFG2B, GUCY1B1, GADD45A, CYLD, CA4, STOM, PINK1, CNTNAP3, TNFSF13B, COL13A1, FGFBP3, FZD2, ID4, SLC19A3, FUT1, PCDH19, MAML2, CROT, NEURL1B, ZYG11A, SLITRK5, ZNF770, PROM2, IKZF2, PLA2G4C, CYBRD1, GPR143, PDS5A, CDC27, NLGN4Y, PLAU, NSMAF, ARHGAP32, MAGT1, FGF17, SEC14L5, DUSP5, CACNA2D1, SCNN1G, NR0B1, XK, ZNF75D, KIAA1549, PCF11, SYT6, FBN2, TIE1, CXCL5, ANXA4, SLC1A5, SH3KBP1, MEIS1, RYR3, FDXR, FGFR1, CAMK2D, PARM1, SLC4A11, POLR3G, REL, ANKRD33B, ETS1, RBBP9, SLIT2, NFE2, SLC35A3, ATP8A2, NXPE3, SLFN12, SESN2, TM6SF1, ARRDC3, KAZN, PPP1R16B, COPA, SAMD4A, ERVH48-1, ABHD17B, GPC4, CCDC92, TTC29, NF2, ATXN7L1, AHNAK2, JADE2, COL21A1, ZNF610, PMP22, ITM2A, MRPS11, HLA-DRA, OCIAD2, ASNS, BID, TMEM185B, MAP3K5, GABRA5, CXCR2, MYEF2, MFNG, CCDC186, GRPEL2, SCD5, LMCD1, FCF1, TM4SF1, ZNF449, CFAP46, SLC2A13, TRIM24, TEK, CCSAP, LCA5, TAFA4, TXNRD2, NMU, TENT5A, BHMT, MT1HL1, SETBP1, ACSL1, DPPA2, PDGFD, SUV39H2, FADS3, SH2B3, DEPTOR, CARNMT1, DNAJC12, RHEBL1, LCK, HENMT1, CFAP300, COX7B, CASP8AP2, UBE2D3, CCDC18, QKI, ZCCHC7, SOWAHC, WDR76, EIF1, UTF1, RPS6KA2, PDE9A, OLFML3, SOX5, CASZ1, CBX5, USP3, WDR72, FBXO11, POLI, CLCN5, SCN4B, HOXC4, CYP2U1, AHSP, CIRBP, RNASEL, ETV6, CNN1, PDE10A, DST, NFIA, CA12, SMIM43, LRATD1, TCF7, ARGLU1, PRDM1, IQCH, LIN7A, CEMIP2, PLSCR4, AFAP1L2, SLC44A1, VAMP8, DHRS3, ZNF114, SLC6A15, NEK3, DDAH1, TAOK1, DCAF12L1, CTSZ, NEGR1, TMEM108, ETNK1, PKN2, IFRD1, PDK1, GLT8D2, TTLL7, CNMD, DEPDC1, SULF2, NUP62CL, KRT8, TMTC1, ZC3HAV1, ALDH1A1, IFIT1, PABPC4L, PRDM14, ZFHX3, CAV1, SHE, IKBIP, RAB40B, AREG, CEP350, ETV1, ADCY2, CABLES1, SLC25A27, TFPI2, GLS2, OTUB2, IDO1, BICD1, DMD, UTRN, MAN1A1, KIF18A, NRIP1, SP6, FBXL13, TOP6BL, PRSS23, MAP4, ELF3, PIK3CB, FGF18, APOBEC3G, SERPINE1, MCOLN3, ARHGAP18, AMER2, RSRC1, AKT2, NAB1, H2BC5, ELAVL1, AGA, FLT3, CERS6, TGIF1, SOX11, PHACTR2, PFKFB3, HNRNPU, PTPN14, ARL4C, ZNF682, MBNL3, CHP1, RAB18, ME1, UNC93A, SMAD9, IL17RD, KLF7, FUT4, TGFBR3, HEATR3, SYNE2, ZMAT1, ZDHHC14, FAM222A, ERVMER34-1, IL1RAP, PCSK1, SLC4A4, HOXA2, GLI2, BHLHE40, TTC9, CYS1, DIPK2A, SLC7A11, FBXL14, ST6GAL1, GPAT3, MT1F, SLC7A1, DNAJC3, USP47, PKP2, SLC35F6, IER3, HS6ST2, GNG4, MCAM, EYA4, PSMA5, PATJ, CCDC172, ETV4, KRT19, AKIRIN2, C1orf210, KCNJ2, PIM1, EPHA2, MCC, WIPF1, ZNF117, NRG1, BCOR, CNR1, GRIA3, ENTREP1, MAOB, MED18, TIFA, NEDD4, FXYD6, PCDH10, CDH11, SLC35G1, CRYBG1, SEPHS1, PRELID2, ZEB2, PCOLCE2, ATP6V0A4, BORCS8, PITPNC1, S100A11, MYOF, M1AP, EPSTI1, RANBP2, RIMKLB, PID1, PPP2CA, YPEL1, SLC30A1, PTH1R, GPR161, ARHGEF6, MEGF9, NODAL, SOCS3, CFAP95, ABCG1, KDM6B, FGF19, CHRM3, NFE2L3, BOD1L1, TESMIN, DLC1, ZNF512B, BRIP1, EXTL3, DISP1, TSPAN2, ADCY1, NANOS1, EXOSC3, CXCR4, PIEZO1, NRP2, EPAS1, PPP1R17, HOXB7, TRHDE, AGPAT3, SHANK3, GDNF, PTPRZ1, EMSY, TCF4, RARG, STEAP3, SLC7A2, CD44, BNC2, TRIP11, NCOA6, ADGRG1, RAI14, GEN1, MCM3AP, SH3RF3, RUNDC3B, WNT8A, EML1, PYROXD1, TNFSF9, RFX4, SDCCAG8, ABHD12, DUSP7, MT1H, FXR1, ELAVL2, ACTA2, ADSS2, ITPRIPL2, SLC47A1, IL23A, TRA2B, SCG5, FRMD6, ZNF667, ZNF655, RUNX1T1, ASPM, KDM7A, SP8, TBC1D2, SPAG1, PDGFA, NMI, RBM47, TTC39B, TANC1, NETO2, SCD, NRXN1, ZNF608, L1TD1, SPINK2, ZNF202, SLC24A3, RHOB, RBP7, NCAM1, JADE1, DOCK2, DNMT3B, ZNF664, DNAJC6, STX3, RPUSD3, DHFR2, SREK1, ZDBF2, ZNF92, HCN4, PDGFRA, CA3, NIPBL, NOVA1, GDAP1, GAS1, DNAJC15, ST6GALNAC5, TRIM9, UBASH3B, PPM1B, KIF26B, LRRFIP1, CLMN, SHANK2, GABRB3, MED14, ARHGAP29, TMEM68, PNPLA8, NR6A1, PDE3A, SKAP2, SERPINB6, WDFY3, GRAMD1C, SPAG6, HTRA1, GSTO2, PREX1, PIPOX, SPP1, KCTD16, TSC22D1, NEFL, SLC4A8, GLI3, GUCA1A, DSEL, POLDIP3, CCR7, EPHA4, CDH6, CYP26A1, PAX3, NECTIN3, ZIC5, PLEKHG3, RBMS3, HMCN1, JAKMIP2, GPRIN3, ANKRD37, TCP11L1, FBLN2, LAYN, TSLP, IFT56, SGK1, MYO5B, BAG2, SNAI1, KCNK1, LSM4, FOS, DIS3L2, CXCL12, POFUT4, DIO2, ERBB4, DMXL1, MRGPRF, IRX1, MFSD6, SARS1, GPR176, MTERF1, PIM2, KCNA5, NEK7, FLRT3, ZFP36L1, ENO2, CLU, SPATA18, SP5, CAVIN1, PSAT1, CHN2, CCDC169, PCDHB15, CA2, CDKN1A, KRT37, FRY, LSAMP, CD24, CDC50B, FAM13C, DCLK1, VAPA, CITED2, ADGRG6, DRC11, RAB3B, RABGAP1L, TMEM74, PPM1A, MYF5, TFAP2C, C6orf141, DNAL1, NPEPL1, IGFBP6, ZNF347, RPAIN, KIAA1586, PRNP, CLDN1, TNFRSF12A, ARHGAP28, ARHGAP35, PROX1, NPTX2, VCAN, SLC18A2, SLC6A6, KCNH8, TCHP, GRB14, TACR1, KMT2A, PMEPA1, LIMA1, CALCA, NPFFR2, RNF125, GRHL3, UGGT2, EDNRB, STK31, EDIL3, CD276, SRGAP1, ELAVL3, CNTN1, HCK, DRC8, NCAN, WDR54, PVALB, VSNL1, NAV3, HS3ST3A1, WLS, IL27RA, NRP1, COMMD7, SLC1A1, LHX8, TNFRSF10B, ZNF718, EPHB1, PDZD4, SACK1F, DHFR, VRTN, MYCL, UBAP2L, MAML3, CCND1, MYB, TMEM64, WDHD1, TMCC3, CAVIN3, CRISPLD2, NLRC3, DUSP9, PPP1R14C, EIF3C, NCR3LG1, CYP2C8, SPAG9, MRPL30, SV2C, USP45, TGFB1I1, ESCO2, GAS2L1, ENPP1, EEF1A2, CCDC15, RRAGD, CR2, DNAH9, PRKCB, BBS9, SETD4, GRIN2A, DLL1, UNC5B, NSL1, CRYBA4, SLC10A4, MAP1LC3C, RFTN1, CFLAR, CNN3, EXOC6, PPP2R3A, PTCH1, TCF7L1, HPGD, PAQR9, SDC1, CLDN11, LRP8, BLTP3A, JAKMIP1, SLC1A2, SERPIND1, FOXP1, PTGER4, PTCHD1, PCM1, PLAAT1, FOXB1, PPP4R4, ITGA9, BMP7, ADD2, GSTT2, KLHL14, CCDC57, SOX3, ACTR3, DDIT4L, KLF13, STOX1, MCM6, MXRA5, LPAR3, HEY2, PDPN, EGR1, COL11A1, RXYLT1, PDLIM3, PIGX, SPAM1, MAP7D2, CDH8, HOXB2, SHFL, EFNA2, DDX25, NR5A2, GPR37, JAM3, NPAS3, RICTOR, PRIMA1, CYP27C1, CHRNA9, SSR3, RTN1, CR1L, OLA1, TDRP, HOXD4, PHF19, PLCL2, PDSS2, AMOTL1, TET1, PDE3B, EGFL6, CREB1, CLIP1, BST2, KITLG, CNRIP1, ASXL1, SOCS1, DPPA5, ATP8B3, SH2D3A, APBA1, AKAP7, HNRNPD, ZNF652, NUP160, PLA2G4A, UHRF1, ANK2, DAZL, GATM, NPY, VANGL1, PLA2G2A, IGFBP7, ZFPM2, SLC41A2, FBXL17, CTNNA1, SNCA, RNF19A, PLAT, LZTFL1, CUX1, BROX, GIT2, HNF1B, KLKB1, FOXA2, RAB35, PPIA, CPNE2, HSPB8, KDELR3, FBXO3, MDFIC, LIPG, RBM14, CSRP1, CEL, CAPN6, LRCH2, ST8SIA1, TSHZ1, LGALS3, PPP1R3C, ST3GAL6, SQSTM1, ACAP2, GOLIM4, NAP1L5, EGFLAM, ARMC9, SCIN, PRDM5, KLHL5, CYB5B, CPEB2, FSD1L, SNX25, WDR1, NREP, IREB2, NRCAM, SOX2, POSTN, RGS7, RHOU, GEM, TMEM37, OGT, AQP3, FKBP15, B3GALT5, GABBR2, BMAL1, MDN1, CD48, RFLNB, CHD9, CTSB, LPAR1, CBR1, FASN, ASPNAT, DTNA, GAD1, LZTS1, C3orf70, NPHP4, RNF207, SUSD5, EOMES, TCEA3, PRICKLE1, PLAC8, STOX2, PLAGL1, TSPYL5, PPP2R2B, PRDM11, GPATCH2, NPL, GAL, ZNF431, FAS, ATAD2, MED31, DNAH11, BCL6, CPSF6, FAR1, PAG1, GNAL, BLACAT1, HMGCS1, RAB29, TNMD, PDLIM1, HDAC9, MITF, TRIM2, PLPP1, PTPRD, PTPRM, RGS4, NMNAT2, NANOG, ILDR2, ZMYM2, MT2A, KCNMA1, AKAP13, SMARCA2, ENDOD1, RIOK2, HDGFL3, CYB561, RHBDF1, NOD2, GSTO1, GADD45B, GART, TRH, MXD1, CPM, PLCD1, MT1G, FA2H, EHMT1, AGMAT, GTSF1, SERTAD1, HPDL, RAC1, RBM3, SLCO4C1, RBM12, CYP11A1, POLR2A, LAMP5, ADAMTS18, HTR1D, SULT1C2, ANO4, TMEM35A, NOVA2, AP5M1, KLF4, ZNF341, IFT46, RGMB, CHST9, PRTG, TMEM80, CD1D, UNC5A, PTBP3, TMEM178A, HSPA12A, VMA21, CYP4X1, GRHL1, VGLL4, TCF7L2, PROCR, B3GALNT1, SEC14L1, CBR4, IFI16, INF2, ABCG2, TNFRSF1A, SCNN1A, VEZT, RFESD, PLPP3, USP18, ZNF367, WEE1, HECTD1, HBEGF, GNG12, TPBG, WDR6, DPEP3, TLL2, ZNF385C, ETV5, UTP18, PLPPR4, LARP6, DPYSL3, TPP2, ZNF638, MSX2, TCEAL3, MICU3, TRMT9B, CPNE8, GRB10, ADORA2B, NFS1, RIN2, CADPS, TOX3, LUC7L, ABCA1, HTR3A, ZNF83, UTP23, KCNJ8, FILIP1, PGCKA1, IGFBP4, CD9, ZBTB3, HAPLN4, COL6A1, MME, UPP1, PMS1, KRT18, PRKRA, MACROH2A2, P2RY1, C1orf116, RSF1, AHNAK, TNS3, RAI1, DYNC1I2, ARID5B, DUSP4, NIPA2, FIGN, PLXDC2, ZC3H6, RARA, CSPG5, CFD, ARSL, SFXN1, SQLE, TMEM231, CDKN1C, CDK6, NKD1, TESC, LSS, PTAR1, TFPI, RBM20, MCM4, USP27X, JARID2, BCHE, DLG1, THY1, SYT1, MACC1, EPB41L5, LGR4, CCDC8, SERTM1, CDC14B, CEP83, HHLA1, WDR44, CCNK, EIF3F, ITPRIP, KDM6A, DAB1, DLX6, STK24, PPIG, P4HB, BMP2K, POPDC3, SLC38A5, ITFG1, MT1X, LARP7, RETREG1, CARD10, GNA14, PRRC2C, KLHL29, SLC35D1, MLLT6, C2orf68, MAP2K6, GAS2L3, TSPAN7, ARL6, MEIS2, ZNF644, SMARCA1, LSM11, TMEM154, LDLR, THAP9, ZNF70, ATXN2L, ZMAT4, NETO1, RASL11B, NSG1, AKAP12, DIRAS3, KMT2D, ZBED8L, ZNF519, IGFBPL1, GSTT1, TGFA, PARD6B, EVA1A, IL15, TMT1A, KBTBD11, HNRNPR, ITGAM, CHST15, DUSP10, TNIK, TLCD4, PALLD, STEAP1, MSX1, PRKCE, MET, PCDH7, COL5A2, TES, LNPK, SOBP, SEPHS2, PDZRN3, SLC38A4, TNFRSF11A, DPP4, COL1A1, TRMT13, CYTL1, DLK1, ICAM1, ARRB1, GATA2, LGALS1, GBX2, MAPKAPK2, CCDC71L, NAPEPLD, SLC27A6, PTGER3, REXO2, DOCK11, KRT38, AKR1C1, B3GNT7, KREMEN1, ITGB5, SLC9A9, HPSE, TMED5, PLEKHG4, SERPINB9, DIS3, CSGALNACT1, ARL4A, ZNF704, SLC35G2, PAQR8, CALCR, CUL2, PIK3C3, LGALS8, AK4, CYP2S1, MCL1, SELENOP, TLE4, SLC30A4, GNE, NCEH1, SORCS3, CCNO, BDKRB2, PLLP, TMEFF2, FAM167A, CLDN23, SPART, ZNF268, PLCG2, VEPH1, PAQR5, NFAT5, SLC39A14, CAV2, VWDE, MTPN, TMEM150C, TNFAIP2, CNTNAP2, ZNF385B, USP37, ADA, RARB, BCLAF1, SALL3, SHISA6, SLC16A7, GFRA1, TMEM163, USF3, DACT1, HTR7, SLC40A1, BRI3BP, TCEAL7, TIMP3, NAA30, MARS2, MESP1, PYY, LRATD2, SPRED1, RUBCNL, TIMP4, GULP1, FOXP2, EPHA7, STAT1, ZIC2, GPLD1, PALM3, NTN4, HSF2, UNC79, ERRFI1, SENP6, ZNF135, ROR1, EMP3, PTGIS, DTX3L, ADCY5, INSIG2, ZNF850, ACVR1, ASCL1, AXIN2, PAWR, KAT7, MBD5, PIP4P2, MYCT1, LOC389831, PLA2G3, MGARP, TNFRSF10A, VEGFA, ISG20, NIPA1, CRABP2, EPPK1, CGAS, NKAIN4, CLCN4, RALGDS, WRNIP1, NEXN, PROK2, MAFB, H2AC14, SMAD6, GATA4, MYRFL, GDF15, IL12RB2, MCOLN2, ANKRD6, FAM110B, MYF6, TRIM22, AFF3, SCUBE3, ASS1, TBCK, DNER, IL6R, ZNF521, DLL3, RAB17, NAALAD2, MORC4, NR3C2, HK2, RAPGEF5, RPS15, ZFP36L2, BTG2, GCNA, IGDCC3, FABP3, C7, EFNB2, KCND2, NTN1, TCEAL2, SFN, SYNPR, FGD5, NUP43, KAT6A, PLP1, IRS2, PMAIP1, GLB1L3, EFHD1, KCNT2, TNFRSF19, LRRC3B, EIF2AK1, PHLDA3, MAP3K1, TFG, QNG1, EIF4G3, BAZ1B, NRXN3, JUN, HESX1, ERN1, CGNL1, FYN, C18orf54, ISL1, RGS5, LNX1, PMEL, B3GALT1, CALCB, SFRP2, FLNC, ANKLE1, SLC39A8, RORA, KISS1R, ADM, SPRY2, PTK7, NR3C1, CASP8, DCX, STMN2, LAMA2, CMKLR1, RNF157, ELOVL2, SLITRK4, ELOVL7, MDM2, PLEKHA2, LRRC2, HMOX1, NFIB, RPS29, CR1, SMOC2, FOSL1, EBI3, CADM1, PSPC1, RASGRP2, NID2, MAPK1, ZNF326, TMEM63A, PHLDA2, SAMHD1, MLF1, SRXN1, UQCC3, ATP2A3, ZDHHC20, ALOX5, ENAH, CBR3, LIMCH1, AXL, MEX3B, CHD2, STON2, CACUL1, MPHOSPH9, SYNC, CHMP4C, CHST2, DRAXIN, BEND7, ZIC3, TAFA2, OPN3, LCORL, KLF3, KCTD12, SLC25A43, BRD8, RGMA, F3, CHD7, ZNF397, ATP5MC3, MAGI2, RUFY2, NME5, GIGYF2, MEGF8, SCAMP1, ITIH5, ZBTB10, STEAP1B, TAS2R14, GPR155, GABRA1, GPATCH2L, ARHGAP5, TNFSF11, ADCY7, KDM3A, STAG2, NEBL, GAP43, CHAF1A, PHC1, ZNF616, MLKL, ID3, RPRM, LYPD1, FOXK2, FGF8, MOCOS, IDH1, PLK2, NEFM, ELK3, LRFN5, STK4, RERG, ROR2, BEX1, PXN, ELF4, STXBP6, ETS2, RAB39B, RASEF, RBM48, MRS2, DRAM1, PLOD2, CARS1, LARP4B, SIPA1L2, FZD1, BRAF, CTNNA2, PPP1R3B, HELLS, WAPL, KIF13A, MTUS2, RIT2, WSB1, ZDHHC15, TMEM43, MEIS3, CLGN, GMPR, MPPED2, SHISA9, TNC, CRTAC1, SLC16A10, CA8, PRKAA2, NAP1L3, GNG11
